Paper: PMC8806464
Source: Rummagene, which extracts columns of genes from supplementary tables. Genes are given as human symbols even where the study used another organism, and not in the table's order.

Column: KBIE_12_1946235.nxml--Gene_symbol
Caption: when nine genes (CAPN1, GOPC, TBK1, SIRT1, ARSA, BNIP1, ERBB2, NRG2, PINK1) were included. **Table 1**  Functions of genes in the prognostic gene signaturesCAPN1ARSAERBB2NRG2PINK1GOPCSIRT1BNIP1TBK1
Genes (9): GOPC, ERBB2, BNIP1, PINK1, CAPN1, SIRT1, TBK1, ARSA, NRG2
